Paper: PMC4228235
Source: Rummagene, which extracts columns of genes from supplementary tables. Genes are given as human symbols even where the study used another organism, and not in the table's order.

Column: 1755-8794-6-47.nxml--Gene
Caption: of the pediatric lymphoblastoid B-cell (LCL) transcriptome in unaffected versus affected asthma sibling pairs [2**1**]  38 Vitamin D regulated lung developmental genes and their log2 fold changes in 3 asthma and vitamin D stimulation studies: Lymphoblastoid B-cells of pediatric asthma (GSE8052) and vitamin D treatment (CAMP 43), and normal human bronchial smooth muscle vitamin D treatment (GSE5145)AFPALBBIRC5FASCAV1SCARB2CD44CD69CFTRCTSSACEENPEPFDFT1HLA-DRB1HPGDIGF1IL7RINSIG1LY75MYCPHEXPRNPPTGS2SAT1SC4MOLSFRP1SPP1STC1TYMSPIP5K1BNAPSAIFI44TXNIPLAMP3DDIT4IFIH1TMEM243VASH2
Genes (38): ACE, AFP, ALB, BIRC5, CAV1, CD44, CD69, CFTR, CTSS, DDIT4, ENPEP, FAS, FDFT1, HLA-DRB1, HPGD, IFI44, IFIH1, IGF1, IL7R, INSIG1, LAMP3, LY75, MSMO1, MYC, NAPSA, PHEX, PIP5K1B, PRNP, PTGS2, SAT1, SCARB2, SFRP1, SPP1, STC1, TMEM243, TXNIP, TYMS, VASH2
